Gene lists read by software from the paper's tables and supplementary files (Rummagene). Names were converted to human gene symbols, whatever the organism studied; row order is not kept.

Genes (2110): A2ML1 AAMDC AAMP AARSD1 AATF ABCD3 ABHD5 ABI1 ABR ACBD5 ACBD6 ACD ACER2 ACKR2 ACP3 ACSF3 ACSL1 ACTR2 ACVR1B ADAM10 ADCK5 ADGRL2 ADIPOR1 ADISSP ADRA2C ADRM1 ADSL AEN AFDN AFF1 AFF4 AGGF1 AGPAT2 AHCYL1 AHCYL2 AHNAK AHSA1 AIDA AIFM1 AIFM2 AIP AKAP11 AKAP13 AKAP9 ALAD ALDH9A1 ALG3 ALKBH3 ALKBH7 ALYREF AMPD3 ANAPC11 ANK3 ANKFY1 ANKIB1 ANKRD12 ANKRD13A ANKRD13C ANKRD17 ANKRD54 ANKS3 ANO6 ANP32A ANP32B ANTKMT AP1G1 AP2S1 AP3B1 AP4E1 APAF1 APC APEX1 APPL1 APRT APTX AQR ARAP2 ARFGAP1 ARFGEF1 ARFGEF2 ARFIP1 ARHGAP1 ARHGAP23 ARHGAP32 ARHGAP5 ARHGEF10L ARHGEF12 ARHGEF3 ARHGEF6 ARID1A ARID1B ARID4A ARID5B ARL15 ARL16 ARL2 ARL5B ARL6IP4 ARMC5 ARMC6 ARMC7 ARMH3 ARNT ARPP19 ARRDC3 ASAH1 ASCC2 ASCC3 ASH1L ASNS ASPSCR1 ASXL2 ATAD2B ATAD3A ATAD3B ATF4 ATF7 ATF7IP ATG101 ATG4B ATIC ATOSA ATOX1 ATP10B ATP10D ATP2A2 ATP2B4 ATP5F1D ATP5F1E ATP5MC1 ATP5ME ATP5MF ATP5MJ ATP5MK ATP5PD ATP6V0B ATP6V0C ATP6V1A ATP7A ATP9A ATRX ATXN10 ATXN1L ATXN7 AUP1 AURKAIP1 AURKB AZI2 B3GALT6 B3GAT3 B4GALT2 B4GALT7 B9D1 BABAM1 BACH1 BAD BANF1 BAX BAZ2A BAZ2B BBLN BBS10 BBX BCAP31 BCCIP BCKDHA BCL2L12 BCL7C BCL9L BCOR BCR BCS1L BDP1 BHLHE40 BICRAL BIRC5 BIRC6 BLNK BLOC1S1 BLTP1 BLZF1 BMP2K BMPR2 BNIP1 BOD1 BOD1L1 BOLA2B BOLA3 BOP1 BORCS8 BRAT1 BRD10 BRF1 BRI3 BRIX1 BRMS1 BRPF3 BRWD1 BTAF1 BTBD9 BUD23 BUD31 BYSL C11orf24 C11orf98 C12orf43 C12orf57 C15orf61 C16orf95 C19orf25 C19orf53 C1QBP C1orf122 C1orf35 C1orf50 C5orf24 C8orf33 C8orf76 C8orf82 CALCOCO1 CALCOCO2 CAMSAP1 CAPN7 CAPZA1 CARS2 CASP8AP2 CAST CASZ1 CBL CBY1 CCDC12 CCDC120 CCDC124 CCDC134 CCDC137 CCDC157 CCDC167 CCDC186 CCDC85B CCDC86 CCNG1 CCNG2 CCNQ CCR8 CCS CCSER2 CCT3 CCT4 CCT7 CD2AP CD2BP2 CD320 CDC20 CDC26 CDC34 CDC37 CDC42EP2 CDC42SE1 CDC42SE2 CDC45 CDC50A CDCA3 CDCA5 CDK10 CDK13 CDK17 CDK19 CDKL5 CDPF1 CDS1 CDT1 CELSR2 CENPB CENPM CENPX CEP131 CEP350 CEPT1 CERT1 CFAP251 CFDP1 CHCHD1 CHCHD10 CHCHD2 CHCHD5 CHCHD6 CHCHD7 CHD1 CHD2 CHD9 CHEK2 CHKB CHLSN CHM CHMP4A CHMP6 CHP1 CHTF18 CIAO2B CIAO3 CIAPIN1 CIMIP2A CINP CISD3 CKS1B CLASP2 CLBA1 CLCN3 CLDND2 CLIC1 CLIC4 CLINT1 CLIP1 CLMB CLN3 CLN6 CLOCK CLPP CLPTM1L CLPX CMC2 CMPK1 CMSS1 CMTM6 CNOT1 CNOT6 CNOT6L CNPY2 CNPY3 COA3 COA4 COA6 COA8 COASY COBLL1 COG6 COMMD1 COMMD4 COMMD5 COMMD6 COMTD1 COPA COPE COPRS COPS6 COPS9 COPZ1 COQ3 COQ4 CORO7 COX14 COX16 COX19 COX4I1 COX5B COX6B1 COX6C COX7A2 COX8A COXFA4 CPEB2 CPEB3 CPEB4 CPSF4 CREBRF CRELD2 CROT CRYBB2 CRYBB3 CRYBG1 CRYBG3 CSDE1 CSKMT CSNK1A1 CSNK1G3 CSNK2B CTDNEP1 CTDSP2 CTNNA1 CTNNBL1 CTNND1 CTR9 CTTNBP2NL CTU1 CTU2 CUEDC2 CUL3 CUTA CYC1 CYLD DAD1 DAP3 DAPK3 DAZAP1 DCAF13 DCTN4 DCTPP1 DCXR DDI2 DDIT3 DDRGK1 DDT DDX27 DDX28 DDX31 DDX39A DDX3X DDX49 DDX51 DDX54 DDX56 DDX6 DECR2 DENND1B DENND4C DGCR6L DGUOK DHODH DHRS4 DHRS4L2 DHX34 DICER1 DIP2A DKC1 DLG5 DMAP1 DMXL1 DNAAF10 DNAJB11 DNAJB14 DNAJC13 DNAJC14 DNAJC17 DNAJC30 DNLZ DNPEP DNPH1 DNTTIP1 DOCK1 DOCK8 DOCK9 DOHH DOP1A DOP1B DPCD DPF1 DPH5 DPH7 DPM2 DPM3 DPP7 DPP8 DPYD DR1 DRAP1 DRG1 DSC2 DSC3 DSG3 DSP DTWD2 DTYMK DUOX1 DUS1L DUS2 DUS3L DUSP12 DYNC1LI2 DYNC2I2 DYRK1A EAF1 EBNA1BP2 EBPL ECE2 ECHS1 ECI1 ECSIT EDF1 EEA1 EEF1D EEF1E1 EEF1G EEF2KMT EFCAB14 EFTUD2 EGFL7 EGLN2 EHF EIF1 EIF2B3 EIF2B4 EIF2S2 EIF3B EIF3D EIF3G EIF3H EIF3I EIF3K EIF3M EIF4E2 EIF4E3 EIF4EBP1 EIF4EBP2 EIF4G2 EIF4G3 EIF5A ELF1 ELF2 ELMO2 ELOB ELOC ELOF1 ELOVL7 ELP5 EMC8 EMC9 EMD EMG1 ENDOG ENDOV ENKD1 ENTPD6 ENTR1 ENY2 EPAS1 EPB41 EPB41L4A EPG5 EPM2AIP1 EPOP EPS15 ERAL1 ERAP1 ERBIN ERCC1 ERCC2 ERH ERI3 ERP29 ESS2 ESYT2 ETFB ETFDH ETV3 ETV4 EVA1B EVI5 EWSR1 EXOC1 EXOC2 EXOC6B EXOSC1 EXOSC2 EXOSC4 EXOSC5 EXOSC6 EXOSC7 F12 FAAP20 FAH FAHD2A FAHD2B FAM114A2 FAM135A FAM151B FAM174C FAM234A FAM3A FAM50A FAM8A1 FARS2 FARSA FARSB FASTK FASTKD4 FAU FBL FBXL15 FBXL17 FBXL3 FBXL5 FBXL6 FBXO11 FBXO3 FBXO34 FBXO38 FBXO8 FBXW11 FBXW7 FBXW9 FCHO2 FDX2 FDXR FEM1B FEM1C FEN1 FER FGD4 FGD6 FGFR4 FHIP1A FIBP FIS1 FKBP2 FKBP3 FKBP4 FKBP8 FKBPL FLAD1 FLYWCH2 FMC1 FMN1 FNBP1 FNIP1 FNIP2 FOSL2 FOXO3 FOXO4 FPGS FRA10AC1 FRMD4B FRRS1 FRYL FTSJ3 FUOM FXN FYCO1 GAB1 GABPA GADD45GIP1 GAL GAR1 GARRE1 GAS2L1 GBE1 GBF1 GBP6 GCAT GCDH GCNT4 GCOM1 GCSH GEMIN2 GEMIN6 GEMIN7 GFER GGA1 GGCT GINS2 GIT2 GLA GLI4 GLRX5 GLYR1 GMPPA GNB1L GNG12 GNL1 GNPTAB GOLGA2 GOLGA4 GORASP1 GPAA1 GPATCH3 GPATCH4 GPATCH8 GPBP1L1 GPHRA GPN2 GPS1 GPSM2 GRAMD1C GRAMD2B GRHL1 GRHL3 GRPEL1 GRWD1 GSDMD GSE1 GSTO1 GSTP1 GSTZ1 GTF2F1 GTF2H5 GTF2I GTF3C5 GTF3C6 GTPBP2 GUK1 H2AC14 H2AC20 H2AJ H3C7 HACE1 HACL2 HAUS7 HAUS8 HBP1 HCFC2 HDAC10 HDDC2 HDGF HDGFL2 HDHD5 HEATR5B HECTD1 HECTD4 HERC1 HERC3 HES4 HEXD HGH1 HINT2 HIPK1 HIPK3 HIRA HIVEP1 HIVEP2 HMBS HMG20A HMG20B HMGB3 HNRNPA1L3 HNRNPM HOMER3 HOOK1 HPS5 HRAS HSCB HSD17B1 HSD17B10 HSD17B4 HSF1 HSPB9 HSPBP1 HSPD1 HSPE1 HSPG2 HYCC2 IDH3B IDH3G IDS IFI27L1 IFI27L2 IFT27 IFT43 IGIP IKZF2 IKZF4 IKZF5 IL13RA1 IL6ST ILF2 ILK ILKAP IMP3 IMP4 IMPDH2 INAFM1 INO80B INO80D INTS1 INTS11 INTS15 IPMK IPO4 IPPK IQGAP1 IREB2 IRF2 IRF3 ISCA2 ISOC2 ISY1 ITGA2 ITGB1 ITPA ITPK1 ITPR1 ITPR2 ITPR3 ITPRIP ITSN2 JAK1 JAK2 JMJD1C JMJD4 JMJD6 JMY JOSD2 JPT1 JTB KALRN KANK1 KARS1 KAT2A KAT2B KBTBD4 KCTD20 KCTD9 KDM3B KDM6A KIAA0232 KIAA0513 KIAA0825 KIAA0930 KIAA1191 KIAA1217 KIAA2013 KIDINS220 KIF13B KIF1B KIF22 KIF2A KIF5B KIF9 KLC1 KLF11 KLF16 KLF3 KLF6 KLHDC3 KLHDC4 KLHL2 KLHL20 KLHL28 KMT2C KMT2D KMT2E KPTN KRT18 KRTCAP2 KTI12 KXD1 L3MBTL2 LACC1 LAGE3 LAMP2 LAMTOR2 LAMTOR4 LAS1L LATS2 LBX2 LCOR LCORL LDHB LENG1 LEPROT LIG4 LLPH LMAN1 LMBRD1 LMBRD2 LMF2 LMNA LMNB2 LMO7 LNPEP LNX2 LONP1 LPAR2 LPIN2 LRBA LRFN4 LRR1 LRRC45 LRRK2 LRWD1 LSM10 LSM2 LSM4 LSM5 LSM7 LSM8 LTN1 LYAR LYRM4 LYSET LYSMD3 LYST MAD1L1 MAD2L2 MAF1 MAGI3 MAGOH MAGOHB MALL MALSU1 MALT1 MAML3 MAN1A2 MAN1B1 MAN2A1 MANBAL MANF MAP2K2 MAP3K1 MAP3K3 MAP4 MAP6D1 MAPK11 MAPK12 MAPK14 MAPK6 MAPK7 MAPRE2 MARF1 MAST4 MAT2B MATR3 MBD3 MBLAC1 MBLAC2 MBNL1 MBNL2 MBNL3 MBP MCAT MCRIP1 MCRIP2 MCTS1 MDFIC MDH2 MECR MED12 MED13 MED13L MED14 MED16 MED19 MED23 MED27 MED30 MEF2A METRN METTL1 METTL22 METTL23 METTL26 METTL5 MFAP3 MFSD12 MFSD2B MIB1 MICOS10 MICOS13 MIDEAS MIER1 MIER3 MIF MIIP MINDY2 MINDY4 MINK1 MIX23 MKKS MKRN2 MLF2 MLLT10 MLST8 MMAB MOB1A MON2 MORC3 MOSPD2 MPG MPLKIP MPP7 MPST MPV17L2 MPZL2 MRGBP MRM1 MRM3 MRPL11 MRPL12 MRPL13 MRPL14 MRPL15 MRPL16 MRPL17 MRPL2 MRPL20 MRPL21 MRPL23 MRPL24 MRPL27 MRPL28 MRPL33 MRPL36 MRPL37 MRPL4 MRPL40 MRPL41 MRPL45 MRPL46 MRPL47 MRPL48 MRPL51 MRPL52 MRPL53 MRPL54 MRPL55 MRPL58 MRPS11 MRPS12 MRPS14 MRPS15 MRPS16 MRPS17 MRPS18B MRPS2 MRPS21 MRPS23 MRPS24 MRPS25 MRPS26 MRPS28 MRPS33 MRPS34 MRPS5 MRPS7 MRPS9 MRTFB MRTO4 MSH3 MSTO1 MTF1 MTFP1 MTFR2 MTHFD1L MTM1 MTMR6 MTPN MTRES1 MTX1 MUC15 MVB12A MVD MYBBP1A MYBL2 MYCBP2 MYD88 MYDGF MYG1 MYL6B MYO18A MYO1E MYO5B MYO6 MYO9A MYSM1 MYZAP MZT2A MZT2B NAA10 NAA38 NABP2 NAGLU NANS NAPA NAT14 NAT9 NATD1 NAV2 NAXE NBEAL2 NBPF10 NBPF26 NCAPH2 NCBP2AS2 NCK1 NCK2 NCLN NCOA1 NCOA2 NCOA4 NCOR1 NCSTN NDST1 NDUFA1 NDUFA10 NDUFA11 NDUFA13 NDUFA3 NDUFA6 NDUFA7 NDUFA8 NDUFA9 NDUFAB1 NDUFAF2 NDUFAF4 NDUFAF8 NDUFB1 NDUFB10 NDUFB11 NDUFB2 NDUFB7 NDUFB8 NDUFB9 NDUFC2 NDUFS3 NDUFS5 NDUFS6 NDUFS8 NDUFV1 NDUFV2 NEDD4 NEDD8 NEIL2 NEK7 NELFB NELFE NENF NF2 NFAT5 NFATC3 NFKB1 NFKBIB NFKBIL1 NGDN NHP2 NICOL1 NIFK NIPAL2 NKTR NLE1 NME1 NME2 NME3 NMRAL1 NOB1 NOC2L NOC4L NOL10 NOL12 NOL7 NOP10 NOP16 NOP2 NOP56 NOP58 NOPCHAP1 NOSIP NOTCH2 NPAT NPEPPS NPM3 NPW NR1D2 NR2C2 NR2C2AP NR3C1 NRIP1 NSD1 NSDHL NSMCE1 NSMF NSUN5 NT5C NT5C2 NT5C3B NTAQ1 NTHL1 NTMT1 NUAK2 NUBP2 NUCLEOLIN NUDC NUDT1 NUDT14 NUDT22 NUP85 NUP93 NUTF2 NXT1 OAZ1 OGFOD3 ORAI1 OSBPL11 OSBPL8 OTUD4 OXLD1 OXR1 OXSR1 PA2G4 PABPN1 PACSIN3 PAF1 PAFAH1B3 PAFAH2 PAM16 PAN3 PANK3 PAPSS1 PARK7 PARL PARP4 PARVB PATL1 PAXX PBDC1 PBRM1 PCBP1 PCDH1 PCGF1 PCMTD1 PCSK7 PCYT2 PDAP1 PDCD2 PDCD2L PDCD5 PDCD6IP PDCL3 PDF PDLIM5 PDPK1 PDRG1 PEA15 PEAK1 PELI1 PELP1 PEMT PER3 PET100 PET117 PEX16 PFDN2 PFDN4 PFDN5 PFDN6 PGLS PGM2 PGP PHACTR2 PHACTR4 PHB1 PHB2 PHF5A PHKG2 PHPT1 PIAS1 PIAS3 PICALM PICK1 PIGN PIGQ PIK3C2A PIK3C2B PIK3R1 PIK3R2 PIKFYVE PIN1 PIN4 PINK1 PINX1 PISD PJA2 PKMYT1 PKN2 PLD1 PLEKHJ1 PLEKHM3 PMF1 PMM1 PMPCA PNPLA8 POC1A POLD2 POLDIP2 POLE4 POLK POLR1C POLR1E POLR1H POLR2A POLR2E POLR2G POLR2H POLR2I POLR2J POLR2L POLR3H POLR3K POLRMT POMP POP4 POP5 POP7 PPAN PPIE PPIH PPIP5K2 PPL PPM1G PPP1R12A PPP1R12B PPP1R14B PPP1R15B PPP1R16A PPP1R35 PPP1R7 PPP4C PPP6R2 PQBP1 PRCC PRDM1 PRDM10 PRDM2 PRDM4 PRDX4 PRDX5 PREB PRKAR1B PRKAR2A PRKCSH PRKRIP1 PRMT1 PRMT7 PROM2 PRPF19 PRPF31 PRPF6 PRR13 PRR22 PRR3 PRR5 PRR7 PRRC1 PRRG4 PSMA2 PSMA3 PSMA4 PSMA7 PSMB1 PSMB3 PSMB4 PSMB5 PSMB6 PSMB7 PSMC3 PSMC5 PSMD13 PSMD4 PSMD9 PSMG3 PSMG4 PTAR1 PTDSS2 PTGES2 PTMS PTOV1 PTPA PTPN13 PTPN22 PTPN23 PTPRC PTRH2 PUF60 PUM1 PUM2 PURA PUS1 PUSL1 PWP1 PWWP2A PWWP2B PXK PYCR2 PYCR3 PYURF QKI QPCTL QTRT1 RAB10 RAB11FIP1 RAB13 RAB27B RAB34 RAB5A RAB5B RAB8B RABAC1 RABEPK RABGAP1L RABL6 RAC3 RAE1 RAF1 RALBP1 RALGAPA2 RALGAPB RALGPS2 RAN RANBP1 RANBP9 RANGAP1 RANGRF RAP1A RAP2C RAPGEF2 RASA1 RASA2 RASGRP1 RASL10A RASSF3 RASSF5 RB1 RB1CC1 RBIS RBL2 RBM42 RBM8A RBMX2 RBX1 RC3H1 RCAN3 RCE1 RDX RECQL4 REEP3 REL RELCH RERE REST RETSAT REX1BD REXO4 RFC2 RFNG RFXANK RHBDD3 RHOT2 RIC1 RIDA RING1 RIPK4 RLF RNASEH2A RNASEH2C RNF11 RNF111 RNF113A RNF123 RNF126 RNF141 RNF145 RNF181 RNF19A RNF215 RNF225 RNF25 RNF38 RNF44 RNPS1 ROCK1 ROMO1 RORA RP2 RP9 RPA3 RPF2 RPL10 RPL10A RPL11 RPL12 RPL13 RPL13A RPL18 RPL18A RPL19 RPL21 RPL22 RPL22L1 RPL23 RPL23A RPL24 RPL26 RPL26L1 RPL27 RPL27A RPL28 RPL3 RPL30 RPL31 RPL34 RPL35 RPL35A RPL36 RPL36A RPL36AL RPL37 RPL37A RPL38 RPL39 RPL39L RPL4 RPL41 RPL6 RPL7 RPL7A RPL8 RPL9 RPLP0 RPLP1 RPLP2 RPP21 RPP25L RPP40 RPS10 RPS12 RPS13 RPS15 RPS15A RPS16 RPS17 RPS19 RPS19BP1 RPS2 RPS20 RPS21 RPS24 RPS26 RPS27 RPS27A RPS28 RPS29 RPS3 RPS3A RPS4X RPS5 RPS6KA3 RPS7 RPS8 RPS9 RPSA RPUSD1 RPUSD2 RREB1 RRP1 RRP12 RRP36 RRP7A RRP9 RRS1 RSBN1 RSL1D1 RSU1 RTCB RTN4IP1 RTRAF RUFY2 RUFY3 RUMY4 RUVBL1 RUVBL2 RWDD1 RYBP S100A13 SAAL1 SAC3D1 SACK1B SACM1L SAFB SAMM50 SAP30BP SAR1B SARNP SARS2 SART1 SASH1 SAT2 SATB1 SBF2 SCAF11 SCAMP1 SCAMP3 SCAND1 SCAPER SCEL SCNM1 SCP2 SCYL1 SCYL2 SDF2 SDF2L1 SDHAF1 SDHAF2 SEC24A SEC24B SEC24C SEC31A SEC61B SEC61G SECISBP2L SELENOH SELENOM SELENOO SEM1 SENP3 SEPTIN7 SEPTIN8 SERF2 SERINC1 SERINC5 SERPINB8 SERTAD2 SETD2 SETD5 SETD7 SF3A3 SF3B5 SF3B6 SFT2D1 SFXN4 SGF29 SGPL1 SGSM3 SGTA SH3D19 SH3GLB1 SH3PXD2A SHARPIN SHOC2 SIL1 SIRAL2 SIRT1 SIRT6 SIVA1 SKI SKIC2 SKIC3 SKIL SLAIN2 SLC10A7 SLC12A6 SLC19A1 SLC25A1 SLC25A10 SLC25A17 SLC25A24 SLC25A26 SLC25A3 SLC25A33 SLC25A39 SLC25A43 SLC25A46 SLC28A3 SLC2A8 SLC30A1 SLC30A4 SLC31A2 SLC33A2 SLC35B1 SLC35D1 SLC35E2B SLC35E4 SLC39A3 SLC39A4 SLC39A7 SLC3A2 SLC44A2 SLC52A2 SLC71A1 SLIRP SLK SLMAP SLX9 SMAD1 SMARCA2 SMARCAD1 SMARCB1 SMARCC2 SMDT1 SMG1 SMG6 SMIM12 SMIM14 SMIM26 SMIM7 SMKR1 SMPDL3A SMS SMUG1 SMYD3 SMYD5 SNAP23 SNAP47 SNAPC2 SNAPC4 SNF8 SNORC SNRK SNRNP25 SNRNP70 SNRPA SNRPA1 SNRPB SNRPB2 SNRPC SNRPD1 SNRPD2 SNRPD3 SNRPE SNRPF SNRPG SNU13 SNX13 SNX16 SNX8 SOCS6 SOD1 SON SORT1 SOS1 SOS2 SOX12 SP1 SPAG7 SPATA2L SPATA33 SPC24 SPECC1L SPEN SPG11 SPIN1 SPIN4 SPOPL SPOUT1 SPR SPRN SPSB2 SPTLC1 SRM SRPRB SRRT SSBP1 SSBP2 SSBP4 SSNA1 SSR2 SSR4 SSU72 ST3GAL3 STAG1 STAM STAM2 STARD3 STAT3 STAU2 STIM1 STK16 STK17B STK24 STK32C STK4 STOML2 STRIP1 STRN STUB1 STX10 STX11 STX12 STX17 STX7 STXBP2 STXBP3 STXBP5 STYXL1 SUCO SUFU SUGP1 SUGT1 SUMO1 SUPV3L1 SURF1 SURF2 SURF6 SUSD6 SWAP70 SWI5 SYCE1L SYNJ1 TAB2 TAB3 TACC3 TACO1 TAF10 TANK TAOK1 TAOK3 TARBP2 TARDBP TASOR TATDN1 TBC1D12 TBC1D14 TBC1D22A TBC1D23 TBC1D2B TBC1D5 TBC1D7 TBC1D9B TBL2 TBL3 TCEAL4 TCF12 TCP11L2 TEAD1 TEAD3 TEAD4 TEDC1 TEDC2 TELO2 TENT2 TESK2 TET2 TFPT TGFBR3L THAP11 THAP3 THAP4 THAP7 THOC5 THOC6 THOP1 TIAM1 TICAM2 TIMCC TIMM10 TIMM13 TIMM17A TIMM22 TIMM23 TIMM29 TIMM44 TIMM50 TIMM8A TIMM8B TIMM9 TJP1 TJP2 TK1 TLCD1 TMCC1 TMED7 TMEM101 TMEM11 TMEM120B TMEM141 TMEM147 TMEM154 TMEM160 TMEM161A TMEM177 TMEM184C TMEM186 TMEM203 TMEM205 TMEM208 TMEM223 TMEM256 TMEM258 TMEM86B TMF1 TMOD2 TMOD3 TMSB10 TMUB1 TMX2 TNFAIP8 TNKS2 TOB1 TOM1L2 TOMM22 TOMM34 TOMM40 TOMM7 TOP1 TOP1MT TP53I13 TP53RK TPGS1 TPI1 TPP1 TPRA1 TPRN TRABD TRAF4 TRAK1 TRANK1 TRAPPC10 TRAPPC11 TRAPPC2L TRAPPC8 TRIAP1 TRIB3 TRIM11 TRIM23 TRIM27 TRIM28 TRIM33 TRIM62 TRIP6 TRIR TRMT1 TRMT112 TRMT2A TRMT61A TRMU TRUB2 TSEN54 TSFM TSLIG1 TSPAN31 TSPO TSR3 TSSC4 TSTD2 TTC27 TTLL12 TUBB4B TUBGCP2 TUFM TUT1 TUT7 TVP23B TWF1 TWNK TXN2 TXNL4A TXNRD2 TYSND1 TYW2 UBA52 UBALD1 UBALD2 UBE2C UBE2G1 UBE2J2 UBE2L3 UBE2M UBE2S UBE3B UBL3 UBL4A UBL5 UBQLN2 UBR1 UBR2 UBR4 UBXN1 UBXN4 UCN UEVLD UFD1 UFL1 UFSP1 UGCG UQCC2 UQCC3 UQCC4 UQCC5 UQCR10 UQCR11 UQCRB UQCRFS1 UQCRH UQCRQ URM1 UROD USE1 USF3 USO1 USP16 USP24 USP25 USP33 USP34 USP38 USP4 USP5 USP53 USP54 USP6NL USP8 USP9X UTP14A UTP18 UTP6 UTRN UXT VARS1 VAV3 VGF VGLL4 VKORC1 VLDLR VPS11 VPS13A VPS13C VPS13D VPS25 VPS26C VPS28 VPS36 VPS4A VPS4B VPS72 VRK1 VWA8 WASF2 WASHC4 WASL WDFY1 WDFY3 WDR11 WDR18 WDR24 WDR25 WDR26 WDR37 WDR4 WDR44 WDR46 WDR47 WDR48 WDR5 WDR54 WDR7 WDR74 WDR82 WDR83 WDR83OS WDTC1 WNK1 WRAP53 WWP1 XAB2 XAF1 XPNPEP3 XRCC3 XRCC6 XRN1 YARS1 YDJC YIF1A YIF1B YJU2 YPEL2 YTHDC2 ZBED6 ZBTB1 ZBTB21 ZBTB4 ZBTB43 ZBTB7B ZC3HC1 ZDHHC13 ZDHHC20 ZDHHC24 ZFAND2A ZFP36 ZFTRAF1 ZFYVE16 ZGLP1 ZHX1 ZMIZ1 ZMYND19 ZNF143 ZNF185 ZNF205 ZNF217 ZNF236 ZNF264 ZNF292 ZNF41 ZNF436 ZNF444 ZNF511 ZNF532 ZNF548 ZNF579 ZNF580 ZNF581 ZNF593 ZNF622 ZNF628 ZNF644 ZNF654 ZNF688 ZNF710 ZNF750 ZNF770 ZNF771 ZNF776 ZNF787 ZNF800 ZNHIT1 ZNHIT2 ZNRD2 ZNRF2 ZP3 ZRANB1 ZSWIM4 ZSWIM6 ZSWIM7 ZSWIM8 ZYG11B
Column: CAM4-12-5703-s003.xlsx-Sheet1-Supplementary_Table_S1_2356_genes_were_associated_with_PES1_expression_in_the_TCGA_dataset
Caption: To specify the signalling pathways involved in the role of PE**S1**  Table S1  Click here for additional data file

Paper: PMC10028059
